Source: Rummagene, which extracts columns of genes from supplementary tables. Genes are given as human symbols even where the study used another organism, and not in the table's order.

Genes (9): IPO13, IPO7, KPNA2, KPNA5, KPNB1, NUTF2, NXF1, TNPO3, XPO1
Column: v1.xml-Table_I-Protein

Paper: PMC13713053
